Paper: PMC10159182
Source: Rummagene, which extracts columns of genes from supplementary tables. Genes are given as human symbols even where the study used another organism, and not in the table's order.

Column: Data_Sheet_1.XLS-Sheet1-name
Caption: screen 93 potential biomarkers, including 46 upregulated and 47 downregulated metabolites (Figure 6C and **Supplementary Table 2**)  Potential metabolites  Click here for additional data file
Genes (447): A1BG, ABCA1, ABCA2, ABCB1, ABCB11, ABCB4, ABCC2, ABCC8, ABCC9, ABL1, ABL2, ACACB, ACADM, ACADS, ACADSB, ACE, ACE2, ACOX1, ACP1, ACSS2, ACTN3, ACTN4, ACVR1, ACVRL1, ADA, ADAM9, ADH1C, ADH4, ADIPOQ, ADM2, ADORA2A, ADORA3, ADRA1A, ADRA2A, ADRB1, ADRB2, ADRB3, AGTR1, AGTR2, AHR, AICDA, AIFM1, AIMP1, AKR1A1, AKR1C1, AKR1C2, AKR1D1, AKT1, AKT2, ALB, ALDH1A2, ALK, ALOX5, AMD1, AMHR2, ANXA1, APRT, AR, ASS1, ATF4, ATM, ATP1B1, AVPR1A, AVPR2, B4GALNT1, BAX, BCHE, BCL2, BGLAP, CA1, CA2, CACNA1A, CACNA1D, CACNA1F, CACNA2D1, CALCOCO1, CALM1, CALM2, CALR, CAMK2G, CAMKMT, CASP3, CBS, CCNA2, CHRM2, CHRNA7, CHUK, CIITA, CLN5, CNGA1, CNN3, CNR1, CNR2, COMT, COX5A, CREB1, CREBBP, CRYZL1, CX3CR1, CXCR4, CYBA, CYBB, CYP11B2, CYP17A1, CYP19A1, CYP1A1, CYP1A2, CYP1B1, CYP3A4, CYSLTR1, DBH, DCC, DGAT1, DGAT2, DHFR, DHRS11, DIO1, DLD, DNMT1, DPP4, DRD2, DRD3, DRD4, EDNRA, EGF, EGFR, EGLN1, EHMT2, EIF4A1, ENPP1, ERO1B, ESR1, ESR2, ESRRG, EZR, F10, F2, F7, F9, FBN3, FBP1, FDXR, FECH, FGA, FGB, FGF1, FGF14, FGF2, FGF4, FGG, FOLR2, GABRA1, GABRA5, GABRB3, GALNT2, GGCX, GJA1, GLO1, GLRA3, GNAI2, GNAS, GNRHR, GP9, GPD1L, GRIN1, GRIN2B, GRIN2D, GRM1, GSK3B, GSR, GSTM1, GSTP1, HAS2, HBA1, HBA2, HDAC1, HDAC2, HDAC9, HIF1A, HMGA2, HMGCR, HMOX1, HPRT1, HRH1, HSPA5, HTR1A, HTR1B, HTR2A, HTR2C, HTR3A, HTR4, ICAM1, IDH3A, IFNG, IFRD1, IFT56, IFT88, IKBKB, IL3, IL5, IL6, INSR, ITGAL, ITGB2, ITIH5, ITPR1, IVD, JAM3, JUN, KCNH7, KCNJ1, KCNJ11, KCNJ15, KCNJ8, KCNK6, KCNMA1, KCNN4, KCNQ1, KDR, KRT7, LCT, LHCGR, LPL, LRP2, MAF, MAFB, MAPK1, MAPK14, MAPK8, MAPT, MAT1A, MAT2A, MECOM, MED12, MGRN1, MMAA, MMAB, MMACHC, MMP1, MMP9, MPO, MTAP, MTHFD1, MTHFR, MTNR1B, MTOR, MTR, MTRR, MTTP, NAMPT, NCF1, NCOA1, NCOA2, NEU1, NEU2, NFKB1, NFKB2, NFKBIA, NOS1, NOS2, NPPA, NPPB, NQO1, NR0B1, NR1H4, NR1I2, NR1I3, NR3C1, NR3C2, NRAS, NSDHL, NT5E, NTN1, NUB1, NUDT12, NUP210, OGDH, OPRD1, OPRK1, OPRM1, ORM1, P2RX4, P2RY12, P3H1, P3H2, P4HA1, P4HTM, PADI4, PAH, PAM, PAM16, PDE10A, PDE11A, PDE1A, PDE1C, PDE2A, PDE3A, PDE4A, PDE4B, PDE4C, PDE4D, PDE5A, PDE6A, PDE7A, PDE7B, PDE8A, PDE8B, PECR, PGR, PGRMC1, PIK3CA, PIK3CB, PIK3CD, PIK3R1, PLA2G15, PLA2G2A, PLAT, PLD1, PLEKHM1, PLG, PLN, PLOD1, PLOD2, PLOD3, PNKD, POLA2, POLB, POLE, POLE2, POLE4, POR, PPARA, PPARD, PPARG, PPARGC1A, PPP2CA, PPP3CA, PRKAA1, PRKAA2, PRKAB1, PRKAB2, PRKACA, PRKAG2, PRKAG3, PRKCA, PRKCB, PRKCD, PRKDC, PRKG1, PRKG2, PROC, PROS1, PRPS1, PTGDR2, PTGER1, PTGFR, PTGIR, PTGIS, PTGS1, PTGS2, PYGL, PYGM, RAB19, RAB8A, RAC1, RAC2, RAPH1, RARA, RARB, RARG, REC8, RECK, RECQL4, RELA, RGS2, RMND5B, RNASE3, RPS6KA3, RRM1, RRM2B, RXRA, RXRB, RXRG, RYR1, RYR3, S100A12, SCN1A, SCN4A, SCN9A, SEC14L2, SEC14L4, SELE, SHBG, SI, SIRT2, SLAMF6, SLC12A1, SLC18A2, SLC19A2, SLC25A4, SLC25A6, SLC2A4, SLC5A1, SLC5A6, SLC6A3, SLC6A4, SLC7A2, SLC8A1, SLC9A1, SLCO1B1, SLCO2A1, SLPI, SMO, SNCA, SRD5A2, STAR, STAT1, TAT, TERT, TGIF2, TH, TLR4, TLR7, TLR8, TMLHE, TNF, TNFSF11, TNFSF15, TP53, TPO, TRAPPC5, TRDMT1, TRPA1, TRPM8, TSR1, TUBB1, TUBB3, TUBB4A, TXNRD1, TYMS, TYR, USH1C, VCAM1, VEGFA, VKORC1, XDH, ZNF366
